Paper: PMC12330017
Gene lists read by software from the paper's tables and supplementary files (Rummagene). Names were converted to human gene symbols, whatever the organism studied; row order is not kept.

Column: 12889_2025_24020_MOESM1_ESM.pdf-3-Item
Genes (7): ADCY1, ADCY2, ADCY3, ADCY4, ADCY5, ADCY6, ADCY7
